Gene lists read by software from the paper's tables and supplementary files (Rummagene). Names were converted to human gene symbols, whatever the organism studied; row order is not kept.

Genes (12): CCDC59, GNB1, IKBKB, M6PR, MCFD2, MYCBP, PHC1, PSMD1, RPL28, RRM1, SLC29A3, SSX2IP
Column: oncotarget-09-8823.nxml--GENE_SYMBOL
Caption: (P(wZP)) of <0.05 as synthetic lethal hits (325 and 226 genes for H2228 and H3**1**)  Common synthetic lethal in crizotinib (SLiC) hits in H2228 and H3122CCDC59SLC29A3MCFD2RPL28PSMD1MYCBPIKBKBRRM1GNB1SSX2IPPHC1M6PR

Genes (321): A1CF, ABCB6, ACACA, ACKR1, ACKR3, ADGRE2, AFF4, AGAP4, AKAP13, AKAP9, ALCAM, AMMECR1, ANKFY1, ANKRA2, ANKRD11, AP4M1, APBB2, AQP3, ARHGAP25, ARID1A, ARK2N, ASB1, ASH1L, ASPH, ATG4B, ATP2B3, ATP5MJ, ATRX, AZIN1, BCAS1, BCHE, BCL11A, BCLAF1, BLNK, BMP5, BTN2A2, CACYBP, CALCA, CALM1, CALN1, CASP8AP2, CASR, CAST, CBX5, CCDC59, CCL3, CCL3L1, CCND2, CCT8, CD2, CD58, CDC123, CDC42BPA, CDK5RAP3, CDX2, CEACAM21, CEACAM6, CELF2, CENPC, CERS3, CFH, CFHR1, CHD4, CHN2, CHRNE, CHST11, CHST15, CISH, CLASP2, CLCNKB, CLP1, CLPS, CNOT4, COLEC12, COPS6, COX10, COX4I1, CPB1, CPXCR1, CREB3L1, CSN1S1, CTCFL, CWF19L1, CYB5R1, CYP26B1, CYP2C9, DAZ1, DAZ2, DAZ3, DAZ4, DECR1, DEGS1, DESI2, DIP2A, DLGAP1, DMP1, DNAJB4, DUSP1, DYRK1A, EDNRB, EHBP1, EIF2B3, EIF3M, ELK1, ELL3, ENPP4, ESYT1, EXOSC9, EXPH5, FAF2, FCER2, FGF5, FGFR2, FOLH1, FOXA2, FOXD1, FOXG1, FZD3, GABRR1, GALK2, GC, GINS4, GIP, GLP2R, GMNN, GNB1, GNG11, GP5, GPAA1, GPN1, GRIA1, GRPEL1, GSTM1, GSTM4, GTPBP1, HAUS7, HAVCR2, HIC2, HMGA1, HMGB1, HMGB3, HNRNPH1, HOXA2, HRH3, HS3ST3B1, HSPA2, ICOS, IFIT1, IKBKB, IL19, ING3, IVNS1ABP, KARS1, KCNH5, KCNK1, KDM6A, KHSRP, KL, KMT2A, LHFPL6, LIPA, LONP1, LRPPRC, M6PR, MAPKAPK3, MBD2, MCAM, MCFD2, MINK1, MKS1, MLEC, MOB1A, MRPS35, MSH3, MSRB2, MTF2, MTFR1, MTMR1, MYCBP, MYD88, MYO1D, MYOM2, NAA60, NBR1, NCR1, NEK4, NF2, NME5, NOP56, NPAS1, NR1H3, NR1I3, NTRK1, NUCB1, OLFML3, OPRK1, OPRM1, ORC5, PALMD, PAQR5, PARD6B, PAWR, PAX8, PCDH7, PCGF1, PDC, PDCD4, PDCL, PDK2, PEX19, PGK1, PHC1, PHF7, PIK3CG, PIP5K1A, PLK2, PLPP1, PNPLA3, POLR2A, POM121, POP5, PPARGC1B, PPHLN1, PPP1R2, PRDM2, PRELID3B, PRG3, PRKAR1A, PRODH2, PSMC1, PSMD1, PTEN, PTMA, PYGO1, R3HDM2, RAB27B, RABEP1, RAD17, RAP2C, RBM39, RGN, RHCE, RHCG, RHD, RHOB, RIC8B, RIOK3, RMND1, RNASE4, RNF114, RPA1, RPL13A, RPL28, RPL36A, RPP38, RRM1, S100A10, SAMD4A, SARDH, SCN3A, SDCBP, SEC11A, SECISBP2L, SERBP1, SERPINB3, SH3YL1, SIGLEC7, SIGLEC8, SLC29A3, SLC37A4, SLC4A7, SLPI, SMARCA2, SOX13, SPART, SPINK2, SPON1, SPRYD7, SRGN, SRP72, SRSF4, SSX1, SSX2IP, ST6GAL1, STK39, STMN1, STX1A, TBC1D9, TBL2, TEAD1, TFR2, TIMP3, TMEM230, TMEM245, TNFAIP8, TNFRSF11A, TNK2, TRAF3IP3, TRUB1, TSPAN3, UGP2, UROS, USH2A, USP9X, USP9Y, VARS1, VASH1, VNN2, WASHC2C, WEE1, WNK1, XPO7, ZC3H7A, ZCCHC17, ZFX, ZHX2, ZNF141, ZNF160, ZNF639, ZNF664, ZNF678
Column: oncotarget-09-8823-s002.xlsx-Sheet1-Supplemental_Table_1a_H2228_genes_depleted_in_crizotinib
Caption: of <0.05 as synthetic lethal hits (325 and 226 genes for H2228 and H3122; **Supplementary Table 1A**)

Genes (224): AANAT, ACTR2, ADAM28, ADAM7, ADRA1A, AFF1, AHDC1, ALK, ALOX5, ARAP3, ARFGAP2, ATP5PO, BBS5, BICD2, BMP1, CASP9, CAV1, CAVIN3, CCDC28B, CCDC59, CCN4, CCNB1, CCR2, CD84, CDC14A, CDC27, CDH11, CDK2, CDK4, CDV3, CEMIP, CEP57, CERS6, CETP, CFHR2, CHIC1, CHMP4A, CLIC4, COL10A1, COL18A1, COQ10B, CYP2A7, CYP2B6, DAAM2, DCN, DCTN5, DHFR, DHX29, DLX4, DNAH1, DNAJC27, DNAJC3, DNASE1, DOP1A, DSTN, DYRK2, EGFR, EGLN3, EIF1, EIF4A3, EMG1, ENTPD1, EOLA1, EOLA2, EPHA5, ESF1, EXOSC4, F12, FAM167B, FAM91A1, FANCI, FAR1, FER, FGB, FKBP1B, FLAD1, FSTL4, FZD7, GALNT14, GART, GCSH, GGA1, GID4, GNB1, GNB5, GNG12, GOLT1B, GOSR1, GPD1, GPR176, GSE1, GULP1, HFE, HINT1, HLF, HOXB13, IFT46, IGFBP3, IKBKB, ING1, INPP4A, INPP5J, INPP5K, ITCH, ITIH1, ITSN1, JUN, KCNG2, KCTD17, KLHDC7B, KLHL24, KYAT3, LARP4B, LGALS14, LILRA5, LOXL2, LRRC25, LUC7L2, M6PR, MAP2K2, MAPK8IP3, MAPK9, MAPRE3, MCFD2, MRNIP, MSH4, MT1F, MYCBP, NAB1, NDUFA1, NECAB1, NEDD1, NEDD4L, NF1, NIBAN1, NKX2-1, NKX3-1, NLRX1, NPR2, ORM1, ORM2, P2RX1, PARVB, PDE4DIP, PHC1, PHPT1, PIGT, PIK3R3, POMP, PPT1, PRMT8, PRTN3, PSMD1, PTGIS, PTPN11, PTPRT, RAB3GAP1, RAC2, RALGAPA1, RBM26, RDH11, REEP5, RET, RETNLB, RNF4, RPL12, RPL28, RPS20, RRM1, RWDD2A, S100A6, SAMM50, SATB1, SCYL2, SERPINC1, SERPINH1, SHANK2, SLC26A3, SLC29A3, SLC2A4RG, SLC67A2, SNAPIN, SOCS3, SORBS1, SORT1, SPARCL1, SQSTM1, SRRT, SSX2IP, STC1, STIP1, STON1, STYK1, SYN1, SYNM, TBL1X, TF, TFB2M, TMEM132A, TMPRSS15, TMTC1, TNS1, TOX4, TRAPPC2, TSPAN9, TTR, TXNDC15, UBE2G1, UBE4B, UBR2, UPK3B, UST, VEGFA, VWA5A, WFDC9, ZBTB25, ZFP36, ZNF106, ZNF197, ZNF2, ZNF280D, ZNF281, ZNF416, ZNF621
Column: oncotarget-09-8823-s003.xlsx-Sheet1-Supplemental_Table_1b_H3122_genes_depleted_in_crizotinib
Caption: lethal hits (325 and 226 genes for H2228 and H3122; Supplementary Table 1A and **1B**)

Paper: PMC5823650
